Paper: PMC8863608
Gene lists read by software from the paper's tables and supplementary files (Rummagene). Names were converted to human gene symbols, whatever the organism studied; row order is not kept.

Column: Table_1.docx-5-Characteristics; Table_1.docx-6-Characteristics
Caption: time of irAEs into consideration, univariate and multivariate Cox proportional hazards regression analyses ( **Supplementary Table 1**)  Click here for additional data file
Genes (5): IL6, CXCL8, IL2, IL10, IL4
